Source: Rummagene, which extracts columns of genes from supplementary tables. Genes are given as human symbols even where the study used another organism, and not in the table's order.

Genes (6): E2F1, RAD51, BRCA2, FANCD2, RPA1, ATR
Column: ncomms8956-s2.xlsx-Fig_3d-Unnamed_1; ncomms8956-s2.xlsx-Fig_3d-Unnamed_2
Caption: Supplementary Data 1An excel file containing data for graphs located in the main figures. Each sheet is labeled with a tab specifying the supplementary figure and panel with which the data is associated

Genes (9): BAD, BIRC2, APAF1, FAS, FADD, TNFRSF10B, BIRC5, BIRC3, NOXA1
Column: ncomms8956-s2.xlsx-Fig_3e-Unnamed_1; ncomms8956-s2.xlsx-Fig_3e-Unnamed_2

Paper: PMC4532886
